Source: Rummagene, which extracts columns of genes from supplementary tables. Genes are given as human symbols even where the study used another organism, and not in the table's order.

Genes (8): COMT, CYP1A2, CYP3A4, CYP3A5, CYP3A7, SLCO1B1, SULT1A1, UGT1A1
Column: v319.xml-Table_1-Gene

Paper: PMC10478674
